Paper: PMC11711935
Gene lists read by software from the paper's tables and supplementary files (Rummagene). Names were converted to human gene symbols, whatever the organism studied; row order is not kept.

Column: JOCD-24-e16790.nxml-TABLE_1-Cytokines
Genes (11): FGF7, KITLG, DKK1, EDN1, CCN1, NRG1, CXCL12, PTN, GDF15, HGF, CLU
